Gene lists read by software from the paper's tables and supplementary files (Rummagene). Names were converted to human gene symbols, whatever the organism studied; row order is not kept.

Genes (7): AGBL4 FAF1 LRP8 ROBO2 SCP2 SLC1A7 TXNDC12
Column: NIHMS1652983-supplement-1.docx-12-p-value_1
Caption: or covariates for the present study, 742 individuals remained. Their demographics are characterized in **Supplementary Table 1**

Genes (6): AGBL4 FAF1 LRP8 SCP2 SLC1A7 TXNDC12
Column: NIHMS1652983-supplement-1.docx-12-Gene
Caption: or covariates for the present study, 742 individuals remained. Their demographics are characterized in **Supplementary Table 1**

Paper: PMC8254832
